Source: Rummagene, which extracts columns of genes from supplementary tables. Genes are given as human symbols even where the study used another organism, and not in the table's order.

Genes (5): GJB2, GJB3, HBB, SLC26A4, SMN1
Column: MGG3-14-e70196-s001.docx-0-Gene_Symbol_HUGO

Paper: PMC12823467
